Paper: PMC4921009
Source: Rummagene, which extracts columns of genes from supplementary tables. Genes are given as human symbols even where the study used another organism, and not in the table's order.

Column: 12863_2016_405_MOESM2_ESM.xlsx-Sheet1-Genes_of_interest
Genes (6): ADAMTS3, EGR1, EPHA5, KIT, MEF2A, SYT10
